Gene lists read by software from the paper's tables and supplementary files (Rummagene). Names were converted to human gene symbols, whatever the organism studied; row order is not kept.

Genes (6): C7, C3, C4A, C5, C2, C6
Column: ADVS-8-2003263.nxml--Unnamed_0
Caption: the correlation between molecular subtyping and the therapeutic response to the first‐line chemotherapy. Table **1**  The number and ratio of subjects with PR or non‐PRC1C2C3C4C5C6C7C8

Paper: PMC7887584
